Source: Rummagene, which extracts columns of genes from supplementary tables. Genes are given as human symbols even where the study used another organism, and not in the table's order.

Genes (13): ANXA5 IGF1 RHOA MMP2 SRC HSP90AA1 MDM2 MMP9 CASP3 ESR1 MAPK14 AKT1 EGFR
Column: ECAM2022-7723358.nxml--Gene
Caption: MAPK14 (1W7H), MMP2 (1HOV). The detailed scores between receptors and ligands are shown in **Table 1**  Molecule docking scoreAKT1ESR1SRCCASP3EGFRIGF1MMP9HSP90AA1RHOAANXA5MDM2MAPK14MMP2

Paper: PMC9560825
